Paper: PMC11370121
Source: Rummagene, which extracts columns of genes from supplementary tables. Genes are given as human symbols even where the study used another organism, and not in the table's order.

Column: 40001_2024_2042_MOESM9_ESM.docx-0-Gene
Genes (34): IDH2 PHF6 NF1 BCOR CEBPA SRSF2 PIGA RUNX1 KRAS CBL FLT3 ETV6 EZH2 STAG2 U2AF1 NPM1 CSF3R IDH1 PTPN11 CALR MPL SETBP1 NRAS TP53 TET2 BCORL1 JAK2 ASXL1 WT1 ETNK1 ZRSR2 SF3B1 KIT DNMT3A
